Paper: PMC9982120
Source: Rummagene, which extracts columns of genes from supplementary tables. Genes are given as human symbols even where the study used another organism, and not in the table's order.

Column: Table_2.xlsx-LIS_vs_HIS_Before_FoldChange-Gene_names
Caption: Click here for additional data file
Genes (505): PSMA4, HSDL2, ACADS, TF, CRYAB, SDHA, AIFM1, COQ9, QDPR, KNG1, RAB11B, DPYSL3, CAT, APOH, HEBP2, CDH13, FBP2, RTN2, BLVRA, CMPK1, TOM1, CRAT, SERPINA3, GATD3, GBE1, DGLUCY, C1QBP, ADSL, COX4I1, NDUFS1, ACTB, FTH1, RDX, SLC25A3, IDH2, GPD1L, ALDH5A1, RAB7A, CP, CANX, COQ8A, GPX1, ITIH2, GSTK1, PEBP1, LTA4H, HSPA2, TNNI2, PAFAH1B3, NQO2, LANCL1, MYBPC1, EEF2, SPTB, LAP3, CKB, CACNA2D1, CPT1B, PREP, HADH, AK1, UCHL3, PSME1, SH3BGR, ABHD14B, RAD23B, GPD1, SNCA, PRKAR1A, PHB1, APOD, CYB5B, SUCLG1, PDHX, CAP2, VDAC1, CS, UQCRC1, H1-0, FABP3, PSMB6, TALDO1, PLCD4, MYL2, CFH, ETFA, APOBEC2, SUCLA2, DLD, TXN, CASQ2, ATP5PB, TNNT1, HSPA4, HEBP1, JPH1, IMMT, DUSP3, HDGF, RPS19, TRIM72, SERPINB1, HSP90B1, CAPN1, CAVIN4, USP14, TNNC2, SPR, ADSS1, P4HB, OLA1, PPIA, EHD2, NDUFB10, CA3, TUFM, PSMA3, TUBA4A, H4C1, MYOM1, MYL1, A2M, ANXA4, PGM1, DAG1, ATIC, SELENBP1, ACADM, PKM, TAGLN, PSMB4, SLC25A11, YWHAZ, RAB2A, PNP, TPM3, IDI2, GSTM2, APOB, ATP1B1, CFB, DLST, LGALS1, MYL6B, ACAA2, HBG1, KLHL41, OXSR1, NEB, MSN, ATP5PD, COX6B1, ARHGDIA, SERPINC1, SOD1, APOA2, GDI2, LDHA, PRDX2, ATP5F1B, NDUFS2, UQCRB, PGD, HNRNPD, HADHA, UBA1, CPT2, RPS18, NEXN, NDRG2, UNC45B, VCP, NDUFV2, PPP2R1A, IMPA2, PGAM2, PARK7, PDCD6IP, KLHL40, HSPA9, GSR, NT5C3A, SYPL2, ACO1, EEF1G, PYGM, WDR1, HPRT1, BKGD, LUM, XIRP1, EEF1B2, SLC25A4, ANK1, MAPT, GAPDH, FGA, TPM1, CD36, HIBADH, CACNB1, HRG, HSPB1, ATP5PO, PFKM, PADI2, HSP90AB1, CHCHD3, RAN, YWHAH, MTHFD1, ECH1, ORM1, CLU, LDHB, HSPB2, ACAT1, A1BG, HSPA5, ALDH9A1, ESD, FLNC, AMPD1, BPGM, KPNB1, ALDOC, CMBL, PDHB, NNT, SERPINF2, SERPING1, TXLNB, RTN4, ACP1, RAB10, PAFAH1B1, AKR7A2, PDLIM1, HSPD1, CCT4, CKMT2, CAVIN1, LMNA, TXNRD1, GPT, OGDH, EPB42, SERPINB6, H1-2, CTSD, SYNPO2, APEH, ATP2A1, CASQ1, FKBP3, GC, GOT1, PSMB2, MYL11, PCYOX1, PSMA5, MYOZ1, CYC1, PTGR2, ACTN1, FLNA, ASPH, CA1, PGK1, SERPINA1, PSMA2, MACROD1, ATP5F1C, UGP2, EIF4A2, YWHAB, AHSG, USP5, ATP1A2, S100A4, SLC2A1, MB, SPTA1, PDLIM7, PSMA1, PLG, HPX, AZGP1, HADHB, BSG, SLC4A1, NDUFA9, RPSA, GAMT, ACTN3, CYB5R1, IMPA1, AAMDC, ITIH4, ENO3, COX5A, FUNDC2, HAGH, HBA1, LRRC47, LRRC20, ECHS1, SMYD1, DDAH1, SLC25A12, PA2G4, HSP90AA1, DDB1, RALA, SLMAP, PSMB3, CYB5R3, ACTN4, NDUFS8, HSPB6, NT5C1A, PHB2, AGL, VDAC3, AMBP, SRL, ANXA2, HSD17B10, AHCY, MDH2, ENO1, S100A1, PSMB1, ACYP2, DCN, IDH3A, APCS, ANXA11, CFL2, MDH1, HP, CALR, STOM, CAPNS1, STIP1, PBXIP1, DES, ATP2A2, SGCG, HMGB1, CSTB, YBX3, MLEC, IDH1, PRDX5, PLIN3, PSMA6, TUBA1B, ALDH1A1, HRC, C3, ACSL1, PDLIM3, NAP1L4, ALDH4A1, APOE, SMTNL1, ETFDH, TLN1, DLAT, CCT8, SDHB, NIPSNAP2, AKR1B1, AK3, JPH2, ANXA1, PPP2CA, ACTN2, APOA4, YWHAG, GPX4, GOT2, MYOM2, GSTP1, NIPSNAP3B, TPT1, AKR1A1, MYBPC2, RAB5B, RAD23A, ARHGDIB, ANXA6, GSTZ1, BIN1, ANKRD2, ORM2, GRB2, FHL1, PDIA3, VIM, SOD2, MYL3, PSMB5, NDUFV1, PRDX6, RAP1A, AK2, NUCLEOLIN, VCL, UBE2V2, PCBP1, PLIN4, IGL, CCT2, ALDH1B1, CAPN3, MYLK2, GLO1, GSTM3, CA2, CSRP3, CKM, ALDH2, UQCRC2, NPEPPS, MYH7, PACSIN3, TTN, TAGLN2, FHL3, YWHAE, DYSF, ADPRHL1, ACADVL, PGAM1, JSRP1, HSPA8, PDLIM5, ATP5F1A, CRYZ, AFM, AGT, LMCD1, ANXA5, PFN1, SUCLG2, PTGES2, NACA, TPI1, MYH2, HBD, AHNAK, HBB, ACO2, GGCT, ITIH1, PDHA1, CFL1, CZIB, FH, TNNI1, MYOT, TXNL1, ANXA7, RNH1, CYCS, PRKAR2A, SYNCRIP, ALDOA, NSFL1C, NDUFS3, ATP2A3, TNNT3, HK1, VDAC2, PRDX1, GRHPR, GPD2, ETFB, PDIA6, LDB3, GLOD4, ATP5MG, MAOB, ALAD, APOA1, DECR1, MT-CO2, TTR, EEF1A2, GPI, EEF1D, PLEC, TNNC1, CCT7, FAH, BLVRB, PRDX3, GSTO1, CBR1, BAG3, PCMT1, GYS1, MIF

Column: Table_2.xlsx-P_0_05-Gene_names
Caption: Click here for additional data file
Genes (59): HK1, YWHAZ, CYB5R1, SLC25A3, HSPA2, SLC25A11, ASPH, PDLIM3, HSPA5, GLO1, EEF1A2, H1-2, NSFL1C, CFL1, RNH1, DLAT, APOH, LANCL1, CZIB, PFKM, APEH, SUCLA2, APOE, ADPRHL1, CKMT2, PRDX3, SLC25A4, NPEPPS, GSTK1, PNP, CFB, CLU, AK3, ATP5PO, CYC1, JPH1, ANKRD2, H1-0, CKB, SOD2, RAB10, MYH2, GPT, CMBL, PA2G4, TPT1, JSRP1, ARHGDIB, NDUFS3, FLNA, PHB2, SDHA, HSD17B10, MYLK2, TAGLN2, HEBP2, BPGM, NAP1L4, OGDH

Column: Table_4.xlsx-LIS_DC_vs_BC_FoldChange-Gene_names
Caption: Click here for additional data file
Genes (692): QDPR, MARCKS, ACO1, MYL6B, PA2G4, CRYZ, PSMA1, PDLIM7, SERPINB6, KLHL40, HBD, XIRP1, PDLIM5, BKGD, SOD2, CASQ1, LRPPRC, SPTB, CYB5R3, SERPINF1, COQ9, PSMD9, IDH1, SERPINA3, CCT6A, CASQ2, ACYP2, PTGR2, CALU, MIF, PRDX5, CNDP2, RPS19, COQ3, LRRC47, GSTM2, APRT, ANKRD2, YWHAQ, CA1, ALDH9A1, CFL2, IPO5, YWHAE, MYH1, EPB42, HIBADH, DCD, PUDP, PGD, PCYOX1, PSMD4, EIF4H, TSN, PGLYRP2, CSTB, IDI2, PON1, SYNPO, CA2, DCXR, APOB, H1-0, ANXA7, AFM, CAPN2, LANCL1, UQCRC2, SGCD, BLVRB, TNNI1, GNAS, MYBPC1, NNT, HBA1, GOT2, SPTA1, MPP1, CRAT, CP, CCT3, RAD23A, APOE, ATIC, NIBAN1, APOA1, PSMA3, IMPA2, ACADVL, ALDH1B1, LDHA, TUBB, CDH13, ATP5MK, ME1, ACTN3, PFN1, C1QBP, VAPB, UBAC1, NDUFS3, TRIP10, ALDOA, NAP1L4, PKM, PSMB1, PADI2, MUC19, CFH, PLIN4, COXFA4, MYOZ1, HSPA2, PRDX1, PRDX6, NDUFB10, ATP5PO, MYL5, C8A, ENO3, IDE, SPTAN1, HSP90B1, PSMA2, RAB2A, ACTN4, HP, MYOM1, SERPINB1, DDI2, GPX3, PITRM1, CKB, OTUB1, LYPLA1, GPD1L, EIF3H, MDH2, MTPN, FGA, HBE1, DDAH1, OGDH, CBR1, ATP5PB, FHL1, PPP1R7, BLVRA, JPH1, DLST, PACSIN3, PSMB7, PDCD6IP, MYOZ3, CANX, BAG3, TKT, RPS5, GLOD4, ACTN2, SUCLG2, OLA1, RBP4, APOH, ADK, APOC3, PRDX2, GATD3, S100A6, ANK1, PDHA1, HK1, SELENBP1, EEF1G, PSME1, PRKAR1A, EEF1B2, FLNC, DPYSL2, CAVIN4, C5, NDUFS1, HEBP2, TUBA4A, FKBP1A, EEF2, RAN, ANXA1, DIABLO, GRB2, ADPRHL1, UNC45B, SLC25A3, PSMD10, KNG1, C1S, EPDR1, TNNI2, FABP3, AKR1A1, RPL11, NDUFV1, PLN, ALAD, HBB, TUBA1B, GLO1, SDHB, CCT8, HBG1, CALD1, GOT1, CKMT2, RPSA, PPP2CA, LUM, FIS1, PSMB3, SPR, ACADM, A2M, FLNA, YWHAB, UBE2M, SH3BGR, MYH2, ADH5, GBE1, PAFAH1B1, PLG, LGALS1, CENPF, APEH, ECHS1, TPM1, CFB, ATP5F1C, GSTK1, ETFA, PHPT1, TNNC1, KATNAL2, SRI, DUSP3, COQ8A, PSMD11, SLC4A1, NDUFS4, H1-2, GAPDH, LMCD1, CD59, AMPD1, CPT2, AHSG, COX4I1, UQCRQ, NT5C3A, HSPB1, LRRC20, ARHGDIA, EHD2, TUFM, TPD52L2, AIFM1, MYOM2, PSMB4, CPPED1, MB, TAGLN2, GLRX, HNRNPD, ATP5F1B, USO1, FBXO7, NAXE, NEB, ASPH, RTN4, HMBS, NEXN, VCP, PSMA6, CAVIN1, PPA1, MYOZ2, CS, IARS2, GPX1, EPB41, PPIB, GDI1, ARL6IP5, BSG, AK2, NPM1, PAFAH1B3, NUCLEOLIN, RAD23B, GSTM3, HSPA5, SLC25A12, PPP2R2A, HSP90AA1, RNH1, CTSD, MAP4, NPEPPS, AHNAK, NIPSNAP2, NQO2, GRHPR, SUCLG1, PREP, HEBP1, UQCRC1, SNCA, ACTA1, ADSS1, GSR, PRKAR2A, XRCC5, RDX, EML1, RAB10, C3, ETFDH, GPD1, PAFAH1B2, ETFB, TPM3, SOD1, VIM, HDGF, CMBL, TPM2, AGT, RAB21, HADH, PDLIM1, HPRT1, ACTG1, ORM2, MYLK, ATP1B1, ALDH5A1, VDAC3, CAPN3, NDRG2, SERPINA1, CAST, MT-CO2, WDR1, ABHD14B, RAP1A, EIF2S1, LAMP2, PLCD4, DPYSL3, TPT1, UGP2, PSMC5, CZIB, AKR1B1, GPT, TLN1, ATP1A2, CA3, PHB1, FH, ACTN1, HSPA9, PRDX3, DNPH1, AK3, GGCT, S100A8, ANXA11, AHCY, PEPD, DES, YBX3, GSTO1, ANXA4, MAOB, HMGB1, USP5, PPP3CB, EEF1D, HADHB, MPI, PGAM1, HRC, FTH1, RAB5B, COPS7A, GSTP1, HSPA8, IMPA1, CUL2, PSMA5, GLRX3, MTHFD1, PGP, HSPD1, XPNPEP1, ZNF219, HRG, LAP3, SGCG, CHCHD3, CYB5R1, CLIC1, SYNCRIP, PFDN2, RALA, LTF, PGAM2, PSMC2, ACO2, GPD2, HNRNPK, H4C1, MYOT, TXNL1, PDLIM3, CKM, ATP5PD, VDAC2, PLIN3, RAB14, SLMAP, YWHAG, CCS, SFN, THOP1, PSMB6, PDIA3, MLEC, H6PD, IDH3A, APCS, DYSF, OXSR1, MAT2B, APOA2, TTN, RAB6A, HNRNPA2B1, SKP1, S100A1, RACK1, PDIA6, CSRP3, PARK7, PTGES2, LMNA, NDUFB9, YWHAH, UBE2V2, S100A4, SYPL2, TST, SMYD1, LDHB, KPNB1, GSTZ1, NDUFS2, MYL2, MSN, CAP2, PPIA, SERPIND1, SERPINF2, TNNT3, VTN, PYGM, MYLK2, APOD, MYL11, CRYAB, F2, RTN2, NT5C1A, TNNC2, LCP1, PEBP1, ATP5MG, TXLNB, ECH1, ATP5F1A, ENO1, VDAC1, IMMT, TOM1, CCT4, MPST, TALDO1, CDC42, GDI2, APOA4, CYCS, PFN2, SLC25A4, EIF4A2, DAG1, ALDH3A2, MYBPC2, STOM, PABPC4, DCN, FUNDC2, FAH, NR3C1, ACAT1, DLD, SLC2A1, CYC1, BIN1, JSRP1, ACTB, PSMD3, FHL3, CYB5B, CAPN1, COX7A1, DCTN2, PGK1, SDHA, ADSL, EPHX1, SMTNL1, CAPNS1, AK1, HSP90AB1, PLEC, PRKCSH, PHB2, VCL, SPRYD4, NSFL1C, EEF1A2, ESD, PSMB5, CAT, CCT2, RPS18, PSMA4, HPX, SLC25A13, ACSL1, DDB1, GPI, DMD, COPS3, FNTA, TNNT1, DLAT, ATP5F1D, PGM5, PGRMC2, PDHB, ACADS, NIPSNAP3B, SERPING1, FBP2, PBXIP1, WARS1, SCRN2, HSPA4, CAND1, GC, NAPA, PGM1, HBG2, CACNA2D1, TAGLN, CPT1B, FXR1, CUL3, TMX4, ATP2A1, MDH1, GYS1, CCT7, PCMT1, CAB39, ALDOC, AKR7A2, ORM1, PFKM, NDUFA9, UCHL3, REEP5, STIP1, RCSD1, CALR, BCL2L13, SLC25A11, LDB3, BBS9, MAPT, HSPB6, CHMP4B, UBA1, JPH2, HSDL2, TRIM72, SERPINC1, PNP, HSD17B10, ECI2, ALDH2, HHATL, YWHAZ, ACTBL2, TTR, SYNPO2, ART3, MACROD1, ITIH2, DGLUCY, ALDH4A1, AMBP, ITIH1, A1BG, IDH2, RPIA, MYH7, MYL3, P4HB, CFL1, HADHA, NDUFA10, ANXA5, BPGM, DECR1, LTA4H, BCAM, TPI1, HAGH, ACAA2, GALM, PSMD2, ANXA6, TF, PSME2, FTL, MYL1, ATP2A3, LETM1, NDUFV2, PPP2R1A, USP14, AGL, FKBP3, COX6B1, SUCLA2, ITIH4, AZGP1, DPP3, TXNRD1, GFUS, PRMT5, HSPB2, SRL, KLHL41, CCT5, C9, AAMDC, RAB7A, PCBP1, CLU, LACTB, NDUFA8, PLEKHG4B, ITGB6, IMPDH2, ALDH1A1, TXN, NDUFA7, ITGB1, NACA, HBA2, NPEPL1, APOBEC2, ATP2A2, RNPEP, PSMB2, FHOD1, PDHX, GAMT

Column: Table_4.xlsx-P_0_05-Gene_names
Caption: Click here for additional data file
Genes (19): CMBL, PTGR2, BCAM, MYL1, C8A, RNPEP, EEF1B2, NDUFS2, TNNT1, CENPF, MLEC, MYL3, RAB5B, UBE2V2, PPP1R7, CAND1, APOB, PSME1, ALDH5A1

Column: Table_6.xlsx-BC_HIS_Proteins_Unique-Gene_symbol
Caption: Click here for additional data file
Genes (106): IDI1, UQCC1, MTPN, S100A6, CRYM, PIN4, COA3, CBR4, SLC25A6, NDUFA6, SNRPD2, NOL3, UBQLN2, ENDOG, DNM1L, APOL1, PSMD13, CAPN2, RPL38, DDX3X, ABHD10, SDR39U1, SLIRP, HDHD5, TMED9, DDAH2, S100A9, YBX1, HDDC2, SLC25A13, CAND1, TMEM143, PPA2, LAMP2, DBI, ENDOD1, LGALS3, TXNDC17, YKT6, COA6, PGLS, ATP5IF1, STOML2, HBQ1, PSMD12, RPS9, RPS17, NT5C, VBP1, MT-ATP6, NIT1, SNX12, HSPE1, RPS25, UROD, GLRX, CUTC, CPNE3, IDH3G, UQCRH, PYGB, GNPDA1, DDOST, RPL31, COX5B, CLIC5, COQ10A, RAB5A, PDXK, HLA-C, MTX2, ACY1, PITRM1, TIMM13, PKIA, BDH2, GANAB, IPO7, RPS21, PPIC, ISCA2, RAB21, PTGR1, KIF5B, SH3BGRL3, TRDN, MRRF, FAHD1, CSE1L, PSMD6, NFU1, ESYT1, PFDN5, LETM1, RPS3A, ATP5PF, PLGRKT, GPS1, SGCA, RYR1, VAMP3, DMAC2L, HMGCL, TBCB, ADK, MT-CYB

Column: Table_1.xlsx-All_DCvsBC_FoldChange-Gene_names
Caption: 564 were present in at least 50% of the subjects ( Figure 2C ; **Supplementary Table S1**)  Click here for additional data file
Genes (517): APEH, ACADM, GSTM3, ALDH9A1, ACTN2, NIPSNAP2, PRDX3, HSPB6, ACTN4, MYOT, XIRP1, TPM1, EEF1A2, MYOM1, GRB2, ATP5F1B, PPIA, PSMA2, ALDH5A1, IDH2, UGP2, H1-0, GSTK1, CISD1, HSPB2, MYH7, ATP2A1, IPO5, ACSL1, NDUFV1, PSMB1, APOE, ITIH1, GSTZ1, COQ8A, LDB3, EEF1D, SLC25A3, AKR1A1, MGST3, WARS1, PDHX, ATP5PO, MIF, PSMA1, OTUB1, YWHAZ, DLST, HEBP2, LTA4H, CYC1, AHSG, PARK7, ADPRHL1, NACA, AFM, TPM2, SLC25A4, PFN1, PLIN4, HSD17B10, NT5C1A, PSMB3, MYBPC2, FAH, CA3, DGLUCY, PSME1, PSMB5, UNC45B, DUSP3, MYL1, APCS, ALDH1A1, ALDH4A1, RAB5B, TTN, CBR1, SYNPO2, ACAT1, ALDH2, HMGB1, SERPING1, HSDL2, AIFM1, CYB5R1, NIPSNAP3B, KLHL41, GPT, PGM1, CASQ2, MYOZ2, TXN, AHNAK, FH, TUBA4A, BLVRA, PSMA3, YBX3, SPR, PCMT1, TPT1, NDUFV2, HBG1, JSRP1, TUBA1B, MYL2, GDI2, RAD23B, GPD1, ALAD, ANXA6, MDH2, CACNA2D1, CCT6A, TXNL1, SOD1, AK3, PRKAR2A, CAPN3, CAPN1, CKMT2, ATP5F1C, LRPPRC, ATIC, PGK1, CPT2, TNNC1, LUM, DIABLO, RPSA, GLO1, ATP2A2, HK1, PDLIM5, GOT1, SNCA, MB, PDIA3, ACTA1, NDUFS4, C3, MYL11, PPP2R1A, SMYD1, VIM, UBA1, QDPR, CPT1B, PSMB2, NPEPPS, COXFA4, HP, SERPINA3, ATP5PB, RAN, TNNC2, ANXA11, ORM1, ACO2, ANKRD2, SERPINB6, ADSS1, PLIN3, CMBL, ITIH4, GSTM2, TXLNB, RAP1A, ATP1A2, APOA2, CP, PSMA6, ECI2, NQO2, HSPD1, GAMT, NDUFS2, COX4I1, HSPA8, DYSF, TTR, S100A4, PPP1CB, TUFM, SERPINB1, VDAC1, PKM, NDUFA9, RNH1, AGL, C1QBP, HBD, PGAM1, MTHFD1, ATP5F1A, APOD, HRC, GRHPR, GC, SERPINF2, SPTB, AGT, ABHD14B, RAB11B, NDRG2, SIRT5, TPI1, CKB, RPS18, PCYOX1, DDB1, VCP, CA1, PTGES2, ADSL, RTN2, APOB, PHPT1, ATP1B1, NDUFB10, PDLIM7, CCT8, UQCRC1, HDGF, SLC25A11, CFH, ANXA4, CYCS, CRYAB, MAPT, BIN1, KNG1, IMMT, GBE1, PYGM, PLCD4, VTN, ATP2A3, CASQ1, EPB42, PFKM, CDH13, PSMD2, DLD, LMCD1, SLC4A1, PADI2, GYS1, CRYZ, AZGP1, DES, SH3BGR, TAGLN2, TNNT1, DDAH1, SUCLG1, TOM1, STIP1, PEBP1, PA2G4, GSTP1, CA2, PDIA6, CFL1, NSFL1C, ACADS, ENO3, MYH2, RAB14, PSMB6, PHB1, BPGM, ARHGDIA, PDHA1, CS, ETFDH, FLNA, PDCD6IP, UQCRB, LRRC20, UBE2V2, CCT2, EIF4A2, PSMA5, RAB10, DECR1, JPH1, MAOB, MPI, PAFAH1B1, MT-CO2, TPM3, H1-2, LGALS1, SRL, BKGD, HSPA4, FLNC, S100A1, FKBP3, MDH1, APOBEC2, FHL1, CAT, WDR1, PSMB7, NNT, SPTA1, TALDO1, GPX1, AMPD1, ALDOC, CALR, YWHAB, ANK1, HADHA, HIBCH, APOH, BSG, CANX, CTSD, UCHL1, HSPA2, ALDH1L1, PNP, RAB7A, YWHAH, HNRNPD, DAG1, ITIH2, USP14, APOA4, EEF1G, NDUFS3, HBB, UQCRC2, PDLIM3, ORM2, RDX, ENO1, MYOM2, TNNI2, ACTN1, VDAC3, PRDX2, P4HB, IDI2, HBA1, CLU, SELENBP1, USP5, HSPA5, PHB2, PAFAH1B3, TXNRD1, GPD2, FBP2, IMPA2, ETFA, RAD23A, HNRNPK, LMNA, HIBADH, ANXA1, CCT4, TNNI1, ACO1, AKR7A2, LDHA, PSMD3, FHL3, TNNT3, SLC25A12, CD59, BLVRB, CRAT, CFL2, PBXIP1, KLHL40, TAGLN, SERPINA1, RTN4, HAGH, YWHAE, OXSR1, APOA1, FABP3, HSPB1, KPNB1, PGD, NUCLEOLIN, PCBP1, HEBP1, NT5C3A, YWHAG, DLAT, AK2, CKM, GLOD4, PLEC, ATP5PD, PRDX6, EEF2, EHD2, ACYP2, HPX, CHCHD3, A1BG, PRDX1, PSMB4, CAB39, GOT2, AHCY, ACTN3, OLA1, FGA, PLG, IMPA1, ME1, ACADVL, PRKAR1A, SMTNL1, PREP, SUCLA2, MYL3, SUCLG2, VAPB, H4C1, GPD1L, FTH1, CAPNS1, CFB, HSP90AB1, NEB, CYB5B, HSP90B1, PDHB, DCN, A2M, NAP1L4, UCHL3, HSP90AA1, VCL, ESD, DPYSL3, SERPINC1, VDAC2, ECHS1, SYPL2, NDUFA10, LRRC47, DPP3, GPI, ECH1, ANXA7, PACSIN3, NDUFS8, HRG, CAP2, KPNA4, GGCT, SLC2A1, MACROD1, AK1, ALDOA, ANXA5, AAMDC, AKR1B1, MYOZ1, MYBPC1, MSN, ACTB, PGAM2, COQ9, GATD3, NDUFS1, ASPH, NAPA, CSRP3, TRIM72, HSPA9, PPIB, MYLK2, OGDH, CYB5R3, ETFB, C4B, JPH2, SOD2, LAP3, LDHB, PLN, IDH1, CMPK1, REEP5, GSTO1, FKBP1A, SDHA, AMBP, HADH, TLN1, ACAA2, SDHB, TF, RBP4, PSMA4, PPP2CA, STOM, GAPDH, PRDX5, SGCG, PPP1R7, IDH3A, HADHB, SYNCRIP, PUDP

Column: fendo-13-1024832.nxml--Gene_name
Caption: identified to be decreased in response to the clamp in the LIS group ( **Table 2**)  Proteins showing the highest response to insulin stimulation statistically significant (p value at least <0.05) differential abundance (more than 1.5 fold) among 16 volunteers between the subjects with low insulin sensitivity (LIS) and high insulin sensitivity (HIS) both at base line and after insulin stimulationMYL1APOBUBE2V2MYL3NDUFS2CENPFBCAMGRB2NDUFS5EPB42PLGCFH
Genes (12): CFH, MYL1, NDUFS5, EPB42, GRB2, BCAM, CENPF, NDUFS2, UBE2V2, PLG, APOB, MYL3

Column: Table_3.xlsx-LIS_vs_HIS_AfterClamp_FoldChang-Gene_names
Caption: Click here for additional data file
Genes (457): APOA4, P4HB, TUBA1B, FHOD1, GAMT, RTN2, CCT8, LGALS1, HNRNPD, LRRC20, CALR, TPM3, CHCHD3, DCN, VCL, HADH, BLVRA, ME1, HADHB, ACO2, UNC45B, TTN, USP14, PDIA3, EPB42, GPX1, CMBL, MYL1, TLN1, CYCS, NDUFS3, CPT2, HK1, PSMB1, AHSG, DECR1, PADI2, ACTN2, PFN1, NT5C1A, ARHGDIA, LUM, RAD23A, TF, UBA1, PYGM, STIP1, CYB5R3, PGAM2, ATP1A2, OGDH, ACSL1, PSMB2, F2, PA2G4, PSMB5, AGT, PNP, SDHB, SYPL2, GOT2, CAPN1, ASPH, NIBAN1, FLNC, USP5, PGAM1, ACTN4, PDHA1, NDUFB10, PPIA, ESD, HBB, MTHFD1, LDHA, CDH13, BLVRB, DDB1, LDB3, ATP5F1C, NUCLEOLIN, DPYSL3, RAD23B, SMYD1, IMPA1, ANKRD2, ENO1, ACO1, HBA1, HSDL2, MDH1, FHL1, PPP2R1A, BPGM, PDLIM3, YWHAG, MSN, ORM1, ECH1, MYLK2, HSPA8, COQ8A, PRKAR1A, PCYOX1, TAGLN, EIF4A2, PRDX1, TUBA4A, CRYAB, CYC1, LAP3, DDAH1, BIN1, HBD, PCMT1, GOT1, GPT, ALDOA, A1BG, PGM1, GPD2, HSP90AA1, MT-CO2, CA3, PRDX3, CPT1B, TPM2, AIFM1, FKBP3, ACTB, HSPA4, ALDH2, CA1, VDAC2, ACADS, KLHL41, MYOZ1, FGG, CAT, ETFA, MIF, YWHAE, NPEPPS, CKB, ENO3, PGK1, STOM, ACADM, TNNI1, YWHAZ, DES, CASQ1, MYOM2, HSPA9, C3, YWHAB, CAPN3, APOBEC2, CP, PAFAH1B3, SUCLA2, AAMDC, LRRC47, FLNA, GSTK1, LTA4H, EHD2, RTN4, PACSIN3, CSRP3, CFB, CFL2, SERPING1, MYL11, JSRP1, MYBPC1, FHL3, SERPINA1, GAPDH, ACTN1, GPD1, ANXA11, NDUFS1, PCBP1, ATP5PB, HDGF, HBG1, ECI2, CCT2, NNT, PRDX2, OXSR1, ANK1, MYH7, PBXIP1, GSTP1, RAP1A, HRC, HIBADH, IDI2, NT5C3A, RPS18, TUFM, PRDX6, PSMB3, TPT1, KNG1, APOH, TTR, ATP2A2, HSP90B1, FGA, ACYP2, CACNA2D1, GLOD4, HSPA2, AKR1B1, S100A1, LMCD1, GBE1, MAOB, NDRG2, SERPINB1, FBP2, AMBP, KPNB1, CYB5B, ORM2, MAPT, DYSF, ATIC, PHB1, PSMD2, CAB39, APCS, ETFB, VDAC3, ANXA7, GSTM2, PDIA6, OTUB1, CFH, MDH2, CA2, SLC25A3, GSTO1, ABHD14B, NDUFV1, SELENBP1, CRYZ, HSP90AB1, TNNI2, PRDX5, ALDH1A1, AKR7A2, ECHS1, NIPSNAP2, ITIH1, APOA1, APOE, RAB11B, ACAT1, ADSS1, NAPA, ALDH5A1, COX4I1, ATP5PO, SH3BGR, PSMA6, PDHB, RAN, AHCY, GLO1, PDLIM5, FTH1, SERPINC1, RPSA, AK1, ITIH2, PLCD4, HRG, SLC25A12, H4C1, PPP1CB, PSMB6, LDHB, TNNT1, QDPR, A2M, CFL1, SYNPO2, PSMA2, GDI2, HSPA5, SPTB, CS, NDUFA9, RNH1, TPM1, GSN, GYS1, ALAD, PDCD6IP, ANXA6, SRL, PFKM, PGD, CKMT2, COXFA4, CLU, MYOT, DLD, GRHPR, MYBPC2, GPD1L, XIRP1, PSMA4, TAGLN2, WDR1, JPH2, COQ9, DUSP3, YBX3, TOM1, ALDOC, SNCA, KLHL40, UGP2, VIM, AK3, DLST, CBR1, PDLIM7, PSMA1, JPH1, GGCT, EEF1G, OLA1, PAFAH1B1, APEH, IDH2, TNNC2, UCHL3, ITIH4, PSMA5, HSPB6, LMNA, DLAT, EEF1A2, IDH3A, CCT4, PREP, HEBP1, CTSD, GPI, APOD, LRPPRC, HP, NEB, ACTN3, MYH2, ATP5F1B, MYL3, TNNC1, TXNL1, SERPINF2, NDUFV2, ADSL, AMPD1, TXLNB, HSPD1, ALDH4A1, S100A6, C4B, AHNAK, TNNT3, UQCRC2, APOA2, AK2, ADPRHL1, AGL, TRIM72, PLIN4, CYB5R1, GSTM3, HPX, WARS1, ACADVL, HEBP2, FABP3, SPTA1, EEF2, HADHA, AKR1A1, CAPNS1, CKM, SERPINA3, TXN, TALDO1, RDX, MYOM1, S100A4, PARK7, PRKAR2A, ANXA1, SDHA, ANXA5, PLN, PPIB, VDAC1, PKM, VCP, MAP4, ACTA1, HSPB2, ACAA2, RAB7A, CAP2, SLC25A4, SLC25A11, TKT, HAGH, GATD3, CANX, MB, HSPB1, FH, AFM, SOD2, IMMT, SOD1, ATP5PD, MACROD1, NACA, ETFDH, NSFL1C, SUCLG1, ATP2A1, IDH1, DGLUCY, GC, SMTNL1, PLIN3, PLG, UQCRC1, PHB2, VTN, CRAT, SLC4A1, TPI1, EEF1D, IMPA2, SLC2A1, ALDH9A1, ATP5F1A, PEBP1, CASQ2

Column: Table_3.xlsx-P_0_05-Gene_names
Caption: Click here for additional data file
Genes (39): CFB, SDHB, JPH1, AK3, AHSG, SDHA, AMPD1, ATP5F1C, WDR1, CRYZ, TPI1, DECR1, PSMB5, TRIM72, RNH1, PLIN4, NAPA, HSPA8, RAP1A, PA2G4, ATP5PB, PSMB2, OLA1, PLIN3, APOH, MYL11, NEB, NDUFS3, ACO1, CKMT2, GPT, NT5C3A, GOT1, CA3, CYB5R3, CYC1, MYLK2, MDH2, RAD23B

Column: Table_7.xlsx-DC_HIS_Proteins_Unique-Gene_symbol
Caption: Click here for additional data file
Genes (112): CSE1L, CCT5, ERH, MTX2, HSD17B8, SBDS, PPIL3, MTAP, TMEM109, ABHD10, STUB1, PITRM1, SERBP1, REXO2, SMPX, HDHD2, NDUFA2, SDHC, IDI1, UBE2K, UBE2M, CUL2, S100A13, COPS8, CRYM, RNF123, PDCD6, FAM162A, PFN2, NUTF2, DNAJA2, KGD4, NDUFA13, MRRF, DNAJC19, VBP1, UBE3A, COA6, YBX1, ERAP1, NDUFB5, UBAC1, KPNA3, SLC25A6, RAB5C, COQ5, NDUFS5, PPP1R3A, EIF6, ATP5PF, EIF2S1, SCARB2, ATP5IF1, NAPRT, PSMD12, PFDN5, PRKAG1, LACTB, TMEM143, AGO2, COQ10A, RPS9, MTCH2, SGCB, RIDA, DARS1, ACOT13, FAHD1, PURA, APOO, PSMC4, MT-ND4, OPTN, PGM5, LRG1, ISCA2, TPP1, ENDOG, PAICS, COX5B, UQCRH, NIT2, PVALB, PDXK, TBCA, TCP1, TFAM, HLA-C, UROD, PPBP, NOL3, RYR1, CHCHD2, DENR, SLIRP, ETHE1, EIF4G1, GNPDA1, ACY1, PGLS, PKIA, RPL6, GMPR, MCTS1, TMEM38A, IBA57, VAMP5, PDCD5, NUDC, TIMM13, CLIC4, FIS1

Column: Table_5.xlsx-HIS_DC_vs_BC_FoldChange-Gene_names
Caption: Click here for additional data file
Genes (895): PSMB1, OPTN, UQCRB, LUM, AZGP1, CAPN1, PREP, MT-CYB, MARCKS, ACADVL, ITIH4, ME1, GMPR, ALDH3A2, COX6B1, MAPK12, EIF4A2, YBX1, SGCB, BCL2L13, AGT, MYL1, CALU, TMED9, YWHAG, EIF6, ARHGDIA, RPS20, GGCT, FAM162A, FTL, GOT2, SCARB2, PDHB, FDPS, SERBP1, CKM, UQCRC1, HP, ACAA2, XRCC5, PPP1R7, PSMA3, YWHAE, ATP5F1C, A2M, COX5A, NME1, FABP4, PSMB4, LANCL1, IPO5, NIT2, TBCB, CANX, SDHA, HADHA, FNTA, SH3BGR, UBAC1, GYS1, PTGES2, PSMA6, GSTK1, COQ7, UBE2K, FABP5, CIRBP, ALDOC, NDUFS4, RPS10-NUDT3, IDH3B, PDHX, ECHS1, NT5C, NAXE, ETFA, RAB5A, GLIPR2, SGCG, PGAM1, ADSS1, TMEM143, LGALS3, AAMDC, MYOZ2, CCT5, MYBPC2, SRI, HEBP1, ALDH1B1, CBR1, CCDC90B, ORM2, AHSP, YWHAH, PCYT2, FABP3, PYGB, BPGM, RPS5, TOMM22, TMEM38A, PRDX2, HSPA5, PSMB6, DCTN2, APRT, ARL6IP5, RPIA, KPNA4, PDLIM3, MYOZ1, SPR, AMBP, PSMD3, LRPPRC, ENO2, EEF2, RAB18, SERPINC1, PTPA, SDHC, AIFM1, ERP29, CDC42, PHB1, EZR, NIBAN1, PDCD6IP, PEPD, DDI2, MAP4, YBX3, ANXA5, ATP5F1A, TUFM, HSPB3, TST, HNRNPD, KATNAL2, COA6, F13A1, GLO1, HSD17B8, RPL35, SGCD, TRIP10, MPST, RHAG, CCT8, PLN, COPS4, GSR, S100A9, COPS8, VDAC3, RNF123, ARF4, PDIA6, RPS18, PLPBP, HSPA6, YWHAB, TALDO1, ATIC, SCCPDH, SYPL2, KLHL40, NPEPPS, RTN2, APEH, SUCLG1, UQCRC2, NACA, PGK1, FTH1, CA2, METAP2, DNPEP, PSMB2, CCT2, AHCY, ATP2A1, DMD, RAN, CP, STIP1, PRKCSH, ATP5MG, DARS1, RAD23A, PCMT1, SUCLA2, P4HB, TAGLN2, NUTF2, PAFAH1B1, WARS1, COPS7A, LACTB, COQ9, S100A8, NIPSNAP3B, GPX3, NAP1L4, IPO7, NNT, TATDN1, TPI1, SDHB, ACTN3, RAB5C, IMMT, H1-2, PFKM, LYPLA1, GNPDA1, LTA4H, DCTPP1, PDLIM1, H6PD, IDI1, GSS, SLC25A3, PLIN4, GOT1, ALDH2, ETFB, TBCA, TNNI1, ATP1A2, CAVIN2, NDUFA8, RPS3A, TAGLN, HSPB1, IMPDH2, HNRNPA2B1, DMAC2L, JSRP1, NAMPT, ACTN1, PSMA2, SLC25A11, GRHPR, EHD2, AMPD1, PPM1B, IDH1, RAB11B, AHSG, MYOT, CAT, VIM, ATP5PD, SYNCRIP, TNNT3, PGLS, TMX4, RPS14, PDLIM7, SERPINF2, MAP2K6, COPS5, GBE1, UBE2V2, SYNM, PPIA, FGA, NDUFV1, PRDX3, RAB2A, ACADM, APOA4, ECH1, DCTN6, COQ10A, HK1, PSME2, LGALS1, ADH5, SEC22B, LRRC20, ACTG1, DYSF, TSN, SLC2A1, PNPO, AFG3L2, SLC4A1, CAPN3, CKB, KPNB1, RYR1, HSPB6, TPM2, LRRC47, GYPC, PPP3CB, PSMB5, PRKACG, ITGB1, APOO, AGMAT, TNNT1, SYNPO2, RTN4, SERPINF1, TF, NPEPL1, HSPD1, C1QBP, PA2G4, AGL, SRL, PGD, ERH, YWHAZ, MGST3, ADPRHL1, SERPINA6, PGP, MYOZ3, MT-CO2, CFL2, HSPA8, UCHL1, SBDS, OTUB1, SKP1, MAOB, PDXK, PSME1, CFB, UQCC1, DDAH1, FUNDC2, MAPT, APOA1, GPD1L, ABHD14B, DPYSL3, IST1, TNNC2, CUTC, HSP90AA1, MYL6B, HPRT1, RAB7A, CZIB, TRDN, MYH7, PARK7, RPS25, ALDH1L1, EIF2S1, ACADS, TCP1, FIS1, PPIB, TXN, RAB10, MYL11, GPX1, NT5C3A, NDUFS1, ENDOG, S100A13, TXNRD2, GC, PGM5, HDDC2, MTAP, ATP2A2, PDHA1, CYB5R3, CYB5A, DLST, NDUFS8, PLEKHG4B, RAP1A, USO1, ATP5PB, RPS21, PCYOX1, STOML2, UBE2M, RNH1, ACTN2, NT5C1A, CYC1, NDUFA9, BCAM, IFIT2, HSPA4, CALD1, CSE1L, NEB, FAHD1, LMCD1, ATP2A3, USP5, DAG1, PANK4, OGDH, SH3BGRL, TMEM109, CDC37, MYH2, OXSR1, MYLK2, HRG, MYLK, EPB42, NDUFA5, NDUFB3, UBE2L3, EEF1D, RIDA, LDHA, S100A1, VAMP5, ABHD10, PIN1, ALDH5A1, RBKS, XIRP1, EEF1G, CSTA, TPM1, PEBP1, ANK1, CDH13, ACTN4, CMPK1, NPLOC4, HADHB, H4C1, AK3, CPT2, TTR, HADH, COX7A1, PSMD12, MFAP4, PDCD6, PRDX6, GANAB, ITIH1, PFDN5, PFDN2, HBD, SMTNL1, COQ8A, GSTM3, HEBP2, NIPSNAP2, UBA1, ASPH, SLC25A4, NDUFS3, NDUFS7, GSTM4, RAD23B, TNNC1, KGD4, CAND1, BSG, HRC, SNRPB2, ANXA1, GSTP1, TMT1A, MLEC, HBG1, SPTAN1, IDI2, SMPX, VCP, MYOM2, GATD3, ALDH9A1, ETFDH, SSBP1, TPT1, IMPA1, HDHD2, FAH, TLN1, CD59, NDUFA10, MYL3, PTMA, PTGR1, PSMC2, GRB2, PCBD1, UCHL3, TUBA1B, SERPINB6, JPH1, CUL5, NDUFS5, PCBD2, RAB5B, PSMA1, SERPINB1, PLIN3, DLD, LRG1, CA1, OLA1, CASQ1, LMNA, IARS2, IDH3A, KLHL41, TTN, CA3, APOA2, RCSD1, IDH2, RPL22, COX6C, RBP4, AKR7A2, ACYP2, C5, ANXA11, COQ3, MYBPC1, TNNI2, ART3, PFDN4, H1-0, MYL2, S100A4, PLP2, PDIA3, CBR3, ITIH2, GSTM2, EIF4H, ANXA7, CLU, WBP2, GAPDH, HBB, GPD2, RPL31, PAFAH1B3, PHB2, HAGH, DNPH1, HPX, PGM1, DIABLO, CYCS, PLG, PAICS, SMYD1, ARHGDIB, PBXIP1, EPHX1, AK2, RPLP1, NDUFB7, EIF3B, UQCRQ, HSPE1, DLAT, RRAS2, GPX4, TIMM13, CCT7, CKMT2, HSPB2, RPS7, ZNF219, AASDHPPT, TXNL1, STX4, DTNA, CPT1B, DNAJB4, TOM1, APOOL, VCL, CMBL, ACTB, GAMT, APOE, VAPA, CACNG1, PRKAR1A, ATP1B1, ENO1, NUCLEOLIN, EEF1A2, MTCH2, KLKB1, FGG, SFN, DES, SPRYD4, MAT2A, NQO2, QDPR, FXR1, AKR1B1, RAB14, NDUFB6, LDB3, PSMA4, GLRX3, C4A, YWHAQ, ECI2, NDUFV2, HINT1, PTGES3, ATP5MK, RACK1, PFN2, RAB6A, FHL3, JPH2, DNM1L, REEP5, PKM, UROD, HBE1, DECR1, DCXR, GSTO1, SET, SLC25A13, AFM, CACNB1, VBP1, NDUFB10, FH, HSD17B10, TPD52L2, A1BG, RSU1, F2, MCTS1, C3, TKT, NDUFA2, CCT4, PPP2R1A, CCT6A, SPTB, CYB5R1, CRYAB, PNP, VDAC2, MAT2B, NOL3, RANBP1, ORM1, CAVIN1, ADRM1, HNRNPK, MYOM1, PPIF, CYRIB, NXN, MB, RPN1, HSP90AB1, MT-ATP6, ACSL1, PFN1, VDAC1, DNAJA2, CAVIN4, EIF3H, DUSP3, VAPB, YKT6, FHL1, BKGD, LMOD3, PRSS3, PPP3R1, TPM3, GPI, COX5B, CAPN2, BLVRA, EIF3J, ENO3, CASQ2, PLEC, PLCD4, CSTB, ACP1, LAP3, KNG1, CYB5B, MDH2, CCT3, ANKRD2, RPL11, HBA2, CPPED1, DGLUCY, CS, ALDH4A1, PYGM, FXYD1, PGAM2, COXFA4, GDI2, PPP2CA, HSPG2, TRIM72, COX17, UGP2, ATP5PO, COX4I1, COPS3, NDUFA7, FKBP3, PSMD9, PSMA5, CAPNS1, RAB21, HMBS, APCS, EEF1B2, PTRHD1, HSPA2, IDE, NAPA, USP14, GPT, DDB1, CSRP3, VAMP3, MT-ND4, CPNE3, ACTR1A, GPS1, MIF, ACO1, CAP2, NDUFA11, SOD1, STUB1, PGRMC2, CRYZ, CRAT, SIRT5, PON1, EPDR1, HDGF, RMDN1, DBI, RDX, SERPINA3, PACSIN3, PUDP, APOD, MTHFD1, APOB, LAMP2, SUCLG2, UNC45B, DCN, HIBADH, SGTA, STBD1, PSMB7, PSMC5, HSDL2, PSMB3, FBP2, GPD1, PSMD2, BCAP31, GSTZ1, PTGR2, ACTA1, SERPINA1, FLNA, ADSL, HSP90B1, CACNA2D1, VTN, RALA, NDRG2, C4B, CFL1, PSMF1, ATP5F1B, RPS19, SOD2, S100A6, AK1, PSMD1, TXLNB, SLC25A6, ACYP1, KPNA3, CHMP4B, SELENBP1, AHNAK, FKBP1A, RPS3, RPSA, ANXA6, SLC25A12, ACOT13, PADI2, FLNC, IMPA2, MYL5, PITRM1, ALDOA, MACROD1, ACAT1, ALDH1A1, ADK, NEXN, GLRX, CD36, PDLIM5, PAFAH1B2, MDH1, COQ5, CFH, PHKA1, MTPN, PDAP1, CTSD, GLOD4, SERPING1, CAB39, HLA-C, BIN1, APOH, ESD, PRDX1, DPP3, PRKAR2A, SNCA, BLVRB, EIF4G1, PCBP1, LDHB, CHCHD3, TUBA4A, APOC3, NSFL1C, CAV1, HIBCH, NDUFS2, HBA1, MSN, APOBEC2, ATP5F1D, PABPC4, ALAD, AKR1A1, ANXA4, GSN, STOM, CUL2, DDAH2, PSMD10, SNTA1, RGS10, HINT2, PHPT1, PRDX5, TXNRD1, HSPA9, NDUFA12, NDUFB9, CISD1, PPA2, DENR, BAG3, DCD, ACO2, C1QC, MPI, CALR, WDR1, SPTA1

Column: Table_5.xlsx-P_0_05-Gene_names
Caption: Click here for additional data file
Genes (35): CP, APCS, NDUFA7, VAMP5, UGP2, RHAG, TNNI1, GSTM2, WARS1, CFH, SLC2A1, EPB42, HSPB2, CAND1, HEBP1, ACADVL, ENO2, NDUFS5, HSPG2, HSP90B1, PLG, PLPBP, VTN, ORM2, VDAC1, GGCT, BLVRA, PON1, APOH, PTPA, VDAC2, ACTG1, GANAB, GRB2, TPM3
